Gene lists read by software from the paper's tables and supplementary files (Rummagene). Names were converted to human gene symbols, whatever the organism studied; row order is not kept.

Genes (20): SPP1, CXCL10, IL18, IL6, CXCL1, CXCL11, CCL4, CCL11, CXCL8, CRP, CCL17, CCL2, CXCL5, CXCL9, TIMP1, CCL3, CCL5, TNFSF13B, CCL20, MMP2
Column: mmc1.pdf-0-NP_OP_markers

Genes (20): IL10, CXCL11, CCL3, IL6R, CXCL8, IL6, CCL4, CCL11, CXCL9, CXCL10, CCL20, IL18, IL13, CCL17, CRP, CCL2, CXCL5, IL17A, IL4, CCL5
Column: mmc1.pdf-1-Serum_markers

Genes (12): CCL2, CXCL8, CRP, CXCL5, CCL5, CXCL10, CXCL9, CCL17, CXCL1, IL6, CCL3, MMP2
Column: mmc1.pdf-3-Characteristic

Paper: PMC13696126
